Gene lists read by software from the paper's tables and supplementary files (Rummagene). Names were converted to human gene symbols, whatever the organism studied; row order is not kept.

Genes (13): C5, TBL1XR1, NUCLEOLIN, SUPT20H, C12orf57, C4A, C3, C9, PLAC8, C2, BBS9, C7, C6
Column: v1.xml-Table_4-Haplo

Paper: PMC3485642
